Paper: PMC11362775
Gene lists read by software from the paper's tables and supplementary files (Rummagene). Names were converted to human gene symbols, whatever the organism studied; row order is not kept.

Column: mmc2.xlsx-Resistance_VS_Sensitive-Gene_symbol
Genes (767): MSH3 LYSET CAPN5 FBXO16 NUDT1 NUSAP1 LRP5 METTL25B ESF1 SPTBN1 ZFP64 COL6A1 NEDD9 PPP2R1B MUC4 THEM6 MYH14 RGL2 FBXL18 SLC52A2 MUC1 ALDH1A1 ALDH1B1 ITPR3 ADAP1 CRIP1 ZBTB17 TNFAIP2 RELA DCUN1D2 NDUFB8 LAMB2 TRIM27 APBA3 BRD4 SZRD1 DUSP1 USP21 MGRN1 ATRN S100A8 APOE PDZK1 COL9A3 PCYT2 MSLN APRT PRRC2B CTAG1A ZNF592 ZBTB5 MYO9B ACOT1 CASKIN2 SF3A2 ARRB2 MIPEP PFKL KIF1B SLCO2B1 ARF6 PCDHGA1 CLDN7 CDC42EP1 CLN3 PI3 INTS5 NR3C2 LARP1 DNAJC11 TPD52 COPS7A SLC12A9 POLR2E CSNK2A1 BRD2 ADRM1 SMARCA4 SHB SLC25A1 DNAJC16 FOSL2 ALDH4A1 ACTR2 APLP2 NAPG CNPY2 WWC1 GID8 PDLIM5 TOP6BL COG8 CCHCR1 NEDD4L PAK6 FEN1 NDUFS4 ALDH6A1 RABL2A SOSTDC1 MAGEA12 FKBP8 H2BC21 SEC23B ZNF165 ALDH3A1 ISOC2 EHBP1L1 CLMN C2orf68 SELL PAK2 ZGPAT SLC27A2 PC OSBPL7 NQO1 PCCB PIGF BAG1 HIC2 DPF2 CCDC169-SOHLH2 TGOLN2 COQ4 AP5S1 PLAAT2 G6PC3 ZNF358 PKNOX1 RPA1 TNFSF12-TNFSF13 CTAG2 FHL1 PPP1R14B LMAN2 SAP25 SLC44A4 WDR74 KLHL24 ZFTA EBAG9 MTG1 STXBP2 WHR1 SLPI POLR3C SBNO2 CTNS SGF29 EDEM2 DVL1 DDX17 DGAT1 TPP1 SLC25A36 NAXD AGMAT HLA-DQB1 GBF1 RUSF1 DCLRE1C NIPSNAP1 PMVK NPRL3 ADISSP NFYC GSS RMND5A CALM3 DMAC2L TJP3 CNPPD1 HMG20B CALR ARSA B4GALT1 CLN5 MMP24OS CENPB CST3 RHOD SPTLC2 SSX2IP C1orf115 FBXO2 H2BC5 SREBF1 NBR1 JUND CUL4A RHBDD3 SIGIRR PEMT OSBPL1A UCKL1 RFNG MKRN2 CCNO TTC17 GSN GCHFR POLRMT SMC2 NAGPA PROSER1 ESRP1 RNF186 PRRC2A EFCAB11 FGB DEFA4 MAP7 FLRT3 EPHX1 SGSM3 SLC4A5 TBL1XR1 TNFSF13 OGDH H2BC12L DHRS2 ABHD14A-ACY1 NUDT3 RPP40 ATF7IP2 PRR15L TADA3 KCTD12 ALDH3B1 ZNF133 CAPN1 INPPL1 S100A9 CPTP SPHK2 PEX11A GPAA1 NDUFC2-KCTD14 ERGIC3 GNA11 ECI2 TPRA1 TMED3 BAD LOC102724197 PIDD1 PREPL LYRM4 IDH3B IMPA2 PEX26 P2RX4 PLEKHG3 KIF5B FGA F11R CKB RRBP1 SF3B4 FAM174B ASGR2 TMPRSS3 THTPA SLC38A12 GMEB2 MTUS1 PACSIN3 RARA PACS2 EIF5 OSBPL2 SELENBP1 CITED2 B9D1 CLDN3 SST GLUD1 PKP2 OGG1 IGK ATP2A3 BAP1 POR NR2F2 LOC100533997 PPIC ATF6 FAAH PPP1R13B RABIF CD74 ASL HBG2 RAB25 TLN1 DDRGK1 MAGEA9B TMEM259 STK24 NPDC1 PPARG NFIC PODXL2 NFKB2 FLII APOH AGBL5 HBA2 NOC2L ZSCAN9 RMND5B SAA2 MUC3B DHRS3 YWHAE PARD3 SBF1 HOMER2 CYC1 MRPL35 PPDPF PUF60 ZDHHC4 URI1 GTSE1 LAMA5 CHRNB2 TMCO1 TLE5 BCL7A SPTAN1 ZYX EDEM3 CHKA BTBD2 PON3 CYP2W1 ZFP36L2 TNXB UCP2 PROM1 FKBP2 YBX2 TF HMGCS2 MED16 ABAT CIRBP IPO5 DNAJB2 TRIM16 P4HTM ARL6IP4 HGSNAT HPGD PRRG2 GRINA AGGF1 CIB2 AKR7A2 ENOSF1 CTSB BDH1 TSPAN14 CDK2AP2 BIN1 VARS1 EVA1B FAM149A FZD2 GP2 BAZ2A CEMP1 ZNF768 DBNDD1 FBXL6 JARID2 ZBED4 DGLUCY RALGPS1 ACVR1B CDKN1C CLCN6 YIF1A CKMT1A PBXIP1 MLST8 TLE2 AKAP1 SORD PRAME NFS1 CDC42BPB ISYNA1 NUP160 MTMR14 MAP2K2 GATAD1 TMEM132A SEMA4G CAMK2N1 DDAH2 KAT5 PCGF1 RBM38 IGLL5 ATP13A2 BBLN CTSH ENTPD6 ARPC4-TTLL3 CLINT1 ATP7B GAL3ST1 TTLL1 ACP3 MSH6 RUSC2 BCL11A GPHRA DRAP1 CORO1B HOOK2 PDCD2 NT5M FOXN3 LDB3 EPB41L1 NLE1 BACE2 GALNT12 METRN LFNG MRGBP CIDEC PTP4A1 YKT6 TGDS DFFA PNLIPRP2 PLPP2 PNPLA2 IQCE ARID1A SLC50A1 ABCB8 TCL1A MTA1 PTPN18 SCAND1 RXRA ACSM3 TSKU KLF5 HYOU1 WDR13 CNOT7 TFF2 KRT7 SATB1 GSTA4 APOA1 HTATIP2 GATA4 NLRP2 MYBL2 DGCR6L ARFGAP2 KIF1C PTPRF ATP5F1D RAB26 MRTFA SH3GLB2 ERI3 RASSF7 TTYH1 KLC1 PDSS1 TXN2 SORT1 AKAP9 AFG3L2 SQLE WFDC2 CUL2 CNNM1 BNIP1 BCAT2 CDK10 TMPRSS2 DHTKD1 DDX52 RNF114 MFGE8 PGPEP1 PSRC1 SFPQ NUFIP1 EHF TRIM28 RRP7A BRMS1 SMARCC1 VAC14 GUCY2C ARMC8 S100A12 UAP1L1 MMUT PRKCSH SRM LYPLA2 BCKDHB TRIM2 MPZL1 SEBOX BSG SSNA1 TMEM97 SCIN DCAF11 CNNM3 CLASRP MAGEA6 DEDD UFL1 TMEM63A KDM4B MCFD2 CDR2L PGAP6 SOX9 PSCA TRABD ANTKMT ZNF787 ARHGEF16 GPC3 IL1RN FAM149B1 TSPAN4 NBPF26 EFHD2 DET1 EFNA4 DDX27 DCXR ATPAF2 CABIN1 KRT75 SPINT1 NR1H3 ITPA TKFC COLEC11 ZNRD2 NEB SLC25A44 ACAD8 SUPT6H LAMP1 NUDT15 CTSG RNF19B TRAF4 SCAMP4 ZFPL1 VAPB NME3 TFDP1 FDFT1 CLU TTR RCE1 PCSK1N NUCB1 MTMR4 PLEKHG6 BRD1 PTPA MPST ING1 TRA2B NINL RND1 ZNF580 PRCC PON2 SHPK SPATA2 SLC43A1 MRPS18A CSAG2 CFP BMP7 MRE11 CCS LZTS3 AOC1 CEL CACFD1 TRPM2 MTX1 AGRN DEXI IFT140 HSD17B2 USP4 LSM5 MUC5B ESRRA CAT PDHB HNRNPR VAMP2 NDRG2 DHCR24 SUMO3 BTNL8 ACP2 GNAS MGAT4B GATD3 TOX3 SLC37A1 NDUFAF3 ACOT8 TSC2 EFHC1 CDHR5 PDXK EXOSC4 SDF4 LTBP3 EMID1 PGCKA1 LRRC14 PGD PRR5-ARHGAP8 LGALS2 PXMP2 ZNF117 OPLAH TCF7L1 OCLN LSP1 DOK4 GDF15 MUC13 RAB5C ENDOG CXCL14 ERLIN2 CLPTM1 DDTL PCM1 PRPF4 SLC75A1 FGG CTSD MYG1 HCFC1R1 AGPAT2 PRPF6 IVD L3MBTL1 ZFTRAF1 ICE2 AURKA SGK2 PRSS8 PIGO CROCC DNASE1L3 SIVA1 AKT1 GPS1 NSUN5 GDI1 FGFR4 DNMT3B KLHDC2 IL17RC UBXN1 MCOLN1 PIGT ELL3 PLAC8 RXRB AP4M1 PEX14 DEFB1 TSR1 TRAF3IP2 NOL12 NCOA1 SDHC B4GALT5 DCAF8 WIZ ELP5 TMEM223 IRF3 SMG7 KAT6B PTPN6 FARP1 BANF1 HMGCS1 MACROD1 AGAP1 COL4A5 LSM12 UBE4B ALG12 MRPS18B FLOT1 CPNE1 PIP5K1B OTULINL ARHGAP4 HPR RFX5 KLF4 MYCN KLHDC3 FIBP PITPNM1 DTX4 CIZ1 PTK2B PLXNB2 RTL10 MDK NDC1 CA4 CTSF HIGD2A OVOL2 PRPSAP2 PLCB4 FA2H CFB RAD23B BCL2L1 ST14 EGFR CD24 PRSS16 PEX2 GLRX5 TNNC1 PMM1 LPAR1 MAGEA2B SLC2A4RG OIP5 ZNF148 MID1IP1 HSF1 PMPCA ACP6 AQP3 PIK3R3 VILL

Column: mmc2.xlsx-CAF-gene
Genes (808): MTPN HCFC1R1 ASPN VEGFB FGF7 ACBD3 GUK1 SRM NOP53 OPTN ZFHX4 ARL4C ADAMTS6 ZMAT3 LHFPL6 GNPTAB RAB2A ELOC ATP5F1A PPIB NUCLEOLIN GLRX5 KLRD1 MBNL1 TNS1 IGFBP7 ZBTB38 ISLR SARAF SPATS2L RPL27A STEAP2 THY1 SERBP1 ITGB1 TM9SF3 FBXO32 MAP3K20 GREM1 CLIP1 RPS20 EEF1B2 CFAP97 RPS17 COL5A1 MAPKAP1 CDV3 CCN2 SRP72 TCAF1 RECQL IL32 RCN1 PLEC RCN3 LPP CYBC1 FSTL1 SET ITGA11 SMIM29 METRN RGS3 ABCF1 COL8A1 IFI16 MTDH FAM107B SPG21 SETD5 PDLIM3 CDH11 MACO1 NR2F2 LOXL1 NRIP1 MYO1E PURA NSA2 MMP24OS OLFML2B ATP13A3 SPOCK1 ANP32B EFR3A DLC1 NID2 SNRPN ATG101 GLG1 C12orf75 BDP1 ANAPC5 DNAJC21 NCOR1 LRRFIP1 SHC1 SELENOW CRABP2 MARVELD1 RND3 TUBB BOD1L1 TAF10 GUCY1A1 SRSF10 FBN1 ACTR3 FRMD6 GOLM2 PKM FERMT2 CAPG DUSP3 GTF2I SERINC2 NRDC UBE2M NCOR2 PRSS23 SH3BP5 MRPL14 NNMT C11orf96 EIF4G1 EDNRA TYMP KIAA1217 RPS16 COL3A1 TMEM167A WWC2 RPL27 NFIC S100A11 IFT20 SRSF4 AP2S1 RNF213 P3H4 TMF1 SUDS3 PGP ELOB CTTN LMCD1 RFTN1 KDELR3 WIPI2 MLEC RBM17 SRRM2 FAP HSP90B1 CBX3 RABL6 AKAP13 PHF20L1 UBE2Q2 ASPH UBXN4 PRELID1 UBE2L6 EVL ATP5MC3 LDHA UNC5B TNIP1 HDGFL3 MYO1B IRS1 NAXE BTN3A2 HTRA3 SEC61A1 GOLGB1 PPP1R14B COL6A1 GAS1 NKTR ZFHX3 UBE2H PRRX1 C11orf24 WDFY1 PTBP3 PAWR ATP5MK MCFD2 HTRA1 NICOL1 MAP2K2 FMOD ACTN4 FBLN2 TMEM208 ANTKMT SEC31A PDCD7 RPL23 GTF3A TGFBI ALDH1B1 DDX46 PPIC KCTD12 TMEM165 FIBIN SMARCA4 SNX9 TNFAIP6 DIO2 S100A16 RTL8C ACTB C1orf122 ZNF281 HIF1A GOLIM4 CTSZ NBPF14 EPYC PSMB9 PDPN SMIM3 LACTB PSMA2 MPZL1 ARID5B UBE2E2 MMP2 FNIP1 STK38L P3H3 STK17A S100A10 SELENOS PODNL1 SIRAL2 RAB13 GASK1B FAAP20 DAB2 RPSA COL12A1 STEAP1 MINDY2 MTLN SEC23A TUBA1C BEX3 MAP4 BPGM JPT1 FAM89B FTH1 FLNA TMEM263 TIMP2 UBE2R2 NECTIN2 GLIPR1 ROCK1 YBX1 PPFIBP1 CENPX UACA DSTN ASAP1 PDLIM7 FAM174C SLC39A6 FKBP14 JTB ATP5MF SPART RAI14 RPL7A MESD NDUFAF8 SUSD6 MRPL57 UBN1 ITPRIPL2 STMP1 IGF2R PSMA7 CCDC34 PCDH7 FN1 VTI1B SLC4A7 FAM3C COPZ2 USP34 PMEPA1 COL4A1 CAVIN1 CHD3 TMEM158 ATP5MG BASP1 SEC22B PTPN14 ANXA2 LBH CCDC80 CBX1 TAGLN ERLEC1 TCIM RALBP1 MARCKS ARPC5 BRI3 AFAP1 TBL1XR1 LRRC59 RASAL2 BCAT1 CD248 PLS3 LPIN2 LPGAT1 ENO1 HIKESHI SRSF9 BORCS7 SVIL SF3B6 HACD3 GNB1 TAOK3 ANKRD28 ZEB2 PARVA ZBED1 CTSB ARFGAP3 EPSTI1 SLC5A3 TAF1D COPS9 HSPG2 TCF25 ADAR GXYLT2 KMT2A RPL28 COL1A1 COL5A3 DESI2 CRTAP PPM1G CAST PDGFC BACE1 COL6A3 CD276 PTPA PPP2CB MRC2 SULF2 SELENOH ATP5PB EVA1B DAP MSRB3 SIPA1L1 ENAH RPL19 ZBTB20 INAFM1 BNC2 ATP5MC2 MYO1C CLMP ZEB1 CALD1 GLIS3 TPT1 CMTM3 NXN SFRP2 SPON2 COL7A1 ATP5ME PRRC2C SPAG9 REX1BD IER3IP1 TRIO TWIST1 RPS11 SGIP1 ITGA5 ATP5MC1 BPTF ATP5F1C FNBP4 CCN4 AAK1 SMARCB1 COPA TXLNA ADGRA2 CREB3L1 RGCC COL5A2 KRT10 THBS2 SMIM10L1 SULF1 KDELR1 TCEAL3 CCDC50 GOLGA2 MAP7D1 LSM8 HEG1 GPNMB MCUR1 HILPDA TPM2 COL11A1 TPGS1 TMSB10 LOX KIF5B MMP11 CHPF FGFR1 RTF2 RFLNB EIF2AK4 MXRA8 XIAP ISG15 BICC1 HOPX SEC24D ATP5MJ WIPF1 LHFPL2 CAVIN3 CORO1C ACTG1 AMIGO2 RPS24 AHNAK2 RUNX2 VMP1 DPYSL3 RPLP1 SPARC MMP23B LMO7 SCAF11 MACF1 MAP3K2 SYNE1 NBDY FKBP9 ITGB5 HDLBP GOLGA4 PLEKHA3 MT-ND1 MCRIP1 SELENOT PGAM1 ATP5F1B SRPRA PLPP3 MYH10 ATP5PD SSU72 ZC3H13 GSPT1 ERBIN DDX42 ATRX LOXL2 VCAN RPLP0 RNF187 PALLD NEXN STAT1 IFI27 VIM MMP14 MYH9 KIFAP3 GNAS TPM4 ID4 KDELR2 SSR3 RHOBTB3 P3H1 HTATSF1 ABL2 COL1A2 ANTXR1 JAK1 RRBP1 MSANTD3 WNT5A ACTN1 NBL1 CERCAM SDC1 RPL5 ARPC3 GPX8 HOOK3 IQGAP1 CREG1 OSBPL8 XAF1 RBMS1 MFAP5 ITGAV XRN2 TIMP3 TSPAN5 MRAS KCTD10 EIF4E2 ARPC2 CALU ARIH1 NME4 ATP5PO SPHK1 FADS1 RSRP1 CARD19 VGLL4 SMIM30 GATAD1 TCEAL9 FOXP1 PHLDA3 ANKLE2 DNAJC15 PODN IGFBP4 GNAI2 TRIR NREP LMAN1 PCOLCE SERPINH1 GPATCH2 FNDC3B PNRC2 GOLM1 BRD4 CEMIP2 SYAP1 IFT22 MYO9B ATP5IF1 COL14A1 PARP14 SFRP4 USO1 LGALS1 PLOD2 AEBP1 RPS23 COL4A2 FUT8 BRD7 PTK7 RTL8A GALNT1 PTTG1IP RSPO3 ADAMTS12 GPX7 DEK P4HA1 PRRC1 GJB2 SLC39A14 WNT2 MYCBP2 MYDGF HSPH1 RALA SRGAP1 SPECC1 PLEKHO1 CHD4 C1QTNF6 TPM3 CTSK COL10A1 FOXN3 NME1 SERP1 CHN1 EIF2AK2 HAPLN3 LRRC32 NRBF2 ATOX1 TEAD1 TGFBR1 WNK1 TPST2 CKAP4 RGS16 DNAJC1 RPL14 ATP5F1D WIPI1 SELENOF CPEB4 FKBP10 METTL26 TPM1 CBLB SELENOK SLC44A1 MICAL2 THBS1 SUMO3 LRRC15 CNN2 SYTL2 NTM GBP1 NSD3 NUCKS1 HES4 IGF2BP2 DONSON MYL9 KHDRBS1 YWHAH PDLIM2 SLC16A3 ATP5F1E HNRNPAB VPS36 GOPC RAB5IF WTAP PLPP4 GOLT1B DYNC1LI2 YBX3 METTL9 WASHC4 LIMA1 SAMD4A UROS EXT1 TRIM56 ADAM17 OGA HMGXB3 NACA NAP1L1 FILIP1L ANKRD11 SEM1 CALR BACE2 SH3PXD2A NRP1 TNFRSF12A DYNC1H1 RASSF8 SSC5D CST1 MXRA5 FNDC1 ENTPD1 SMIM26 P4HB CDC42EP3 EIF3A STAT2 RBM3 LUZP1 ARID1B UQCR11 PPFIA1 PTP4A2 CSRP1 CCDC186 SFPQ KTN1 PAXX RTRAF CUX1 PTPRA FOXO1 ACTA2 UBA52 CD55 ITGBL1 MYLK ANKH PAM WASL UFD1 NENF PSMD7 CLIC4 TNC GNB4 FAM114A1 TENT5A IKBIP PLXDC2 ZYX GUCY1B1 SGCD CFAP36 MAF FAM50A VGLL3 VCL ATXN1 KRAS GAPDH BMP1 S100A4 PTPN12 MT-ATP6 AP3D1 TTC3 NUAK1 PNN CALM1 SNX6 TMBIM4 PTMS CCNI SLC6A6 DAAM1 MAP4K4 DDR2 MYOF KLF13 TLN1 DCBLD1 CCDC71L SELENOM BGN REEP3 KDSR FNIP2 RHOQ CEBPB TUT4 TUT7 ARHGAP1 KIAA0930 MFAP2 PDLIM5 CTHRC1 DMAC1 TNS3 ECM2 TACC1 TRIM44 CCND1 PIK3R1 QKI SERPINE1 CDC42EP5 PGM2L1 NCKAP1 INHBA SNU13 PYCR1 RAB31 HEBP2 KPNB1 SEC11A MXRA7 ANGPTL2 PDGFRB NOTCH3 ATP5PF PAK2 WASF2 FYN SSPN MSN OSTC ADAM12 NRP2 COTL1 NDUFB8 SH3GLB1 WASHC3 ADAMTS2 RAC1 CHCHD10 IRS2

Column: mmc2.xlsx-chemoresistance_genes_in_CAF-Gene_symbol
Genes (32): GATAD1 SMARCA4 PTPA SRM MCFD2 ALDH1B1 NDUFB8 ZYX KCTD12 NFIC MAP2K2 BRD4 CALR METRN MPZL1 SUMO3 FOXN3 BACE2 TBL1XR1 TLN1 COL6A1 ANTKMT MYO9B PPIC CTSB GLRX5 KIF5B PAK2 RRBP1 SFPQ GNAS PPP1R14B

Column: mmc3.xlsx-Sheet1-Unnamed_0
Genes (73): MUC21 SPINK4 PRAC1 SEMG2 LGALS7 TSPY9 TSPY2 ADAMTS16 GCG KRT13 PRB1 STATH BPIFB2 LRRC53 AZU1 CST6 TSPY1 ELANE CALML3 MAL SCGB3A1 RNASE3 RETNLB PRB4 KRT4 KRTAP4-12 MPO CLCA4 OR8K5 SBK2 SERPINB11 CCL23 DEFA4 CYP17A1 GPR78 CALCA TRIM43B C1QL2 GRXCR2 MCEMP1 PRTN3 MS4A3 CAPN14 A2ML1 RETN EPYC CRNN SFTPD OTOP1 PADI1 KCNJ18 BPIFA1 BEST2 SUN3 TMPRSS11B SYNGR4 MUC2 OTOP3 TSPY10 MMP8 UCN3 MUC22 ALPI ASB4 GBP6 IGFL1 KRT78 GLRA2 PRB2 MRLN BPIFA2 FSTL4 RHCG
